Paper: PMC10663960 (part 1 of 4)
Source: Rummagene, which extracts columns of genes from supplementary tables. Genes are given as human symbols even where the study used another organism, and not in the table's order.

Column: mmc2.xlsx-A498_RCC4_up_3D_vs_2D-A498
Genes (1251): NAT16, PRPH, P4HA2, PCSK1, USH1G, WHR1, GCHFR, DVL1, SBK3, TPPP3, IL1B, CBARP, ERCC1, VWDE, CSGALNACT2, PPP1R16A, MTHFR, TNFRSF11A, CAPN6, NR6A1, CDKN1C, TSC22D1, CTXND2, PKN1, RRAS, CRY2, EML2, DHRS9, CES3, C7orf57, SLC30A1, MYOZ3, NPIPA1, LDHD, RGS2, CDHR4, IGIP, IFRD1, TLE2, LY96, SLC1A3, PIGL, PLPPR2, TNFRSF11B, METTL25B, PBXIP1, F3, SPTBN4, B3GNT3, ZNF529, RARA, CITED2, RDH5, LRRC73, ITGA2B, RASA4, A1CF, RASSF5, RAB3A, ZNF565, MKNK2, ZFP2, PDE4DIP, DALRD3, RRAD, WIPI1, SUCO, ADAMTS14, P4HA3, TIMP1, GLRX, ITGA5, FAM43A, H2AC25, TBC1D8, LIN7B, CXCL1, CARD19, CARMIL2, FGF5, CAMTA2, CXCL2, CORO2A, PTCHD1, SDS, SHISA2, MAN1A1, CA9, RIN1, ANG, PADI3, LYST, MRPS6, VSIG10L, KLHDC2, MPST, NDRG1, SELENOS, NKAIN1, HBP1, FCGR1A, CREG2, TLCD1, CYP3A5, CAPN12, DTNA, CARMIL3, GRIK4, GPX3, STC1, OCEL1, ANK3, LZTFL1, LOC730098, PTPRC, CD68, WNT9A, RAB3B, TEF, USP53, NFATC2, CTRB2, MAN1C1, TNXB, PAQR5, TRIM9, MARCHF2, KDM4B, ATP6V0D2, AGXT2, CES1, ANO10, LRRC32, SPAG4, ANKS1B, OLFM1, TMEM151A, PRSS8, TTYH1, ZNF841, KLHL28, RGS17, TMC6, KIFC2, TBC1D20, QPRT, ZFYVE28, NEU1, RBAK-RBAKDN, PMM1, TCEAL3, FBXL16, KLF4, CACNA2D2, SPATA2L, CHST7, PPFIA3, PILRA, DNAH7, FAM47E, DRD4, DNAAF8, GOLGA8N, KIF13B, NANOS1, GSDMB, DEGS1, PTP4A3, ECM1, ANXA10, JUND, SLC9A3, HAS3, REM2, TMEM158, RHCE, ITGAX, TCAF2, RASA3, VPS37D, BCAN, FCHSD1, PLIN2, TENT5A, PDIA5, HILPDA, MILR1, MINDY2, S100A4, SYBU, NRG3, CDH3, SLC2A10, DACT1, SAXO5, MNDA, ZNF468, POFUT2, CP, GOLGA7B, ZNF70, SPRY1, MFSD2A, TMEM230, FN1, ZNF551, TENM1, ARHGAP44, CIDEC, MTSS1, CAMLG, ST6GALNAC6, PNPLA3, PIERCE2, AKAP12, CTH, PHACTR3, H2BC15, GCM1, CYP4F12, LAIR1, GLYATL1, ALPK3, TGDS, PSD3, MS4A6A, TMCC3, TREM1, ZNF83, DHRS13, NPC1L1, C12orf76, RGL1, SSTR5, PLXNA3, PALM2AKAP2, GEM, DLC1, KAZALD1, HOXD1, HBEGF, TSPYL2, NOG, CDK20, NR4A1, GAL3ST1, JUP, UCN2, DNHD1, CDH17, TNFRSF9, NIPSNAP3B, COL4A3, BTBD19, VGF, CPAMD8, KLK7, DNASE1L1, DCT, ZNF324, NCKAP5, PYCARD, GDF15, ACSM5, PTGS1, BDKRB1, INSIG2, DYRK3, RAB40A, FICD, SLCO2B1, ENO2, FAM20C, CACNA1G, CFAP96, FAM89B, CCDC92B, LYSET, CHST1, NKD2, IL17RC, CFAP251, ZNF440, ARC, NAA80, RAPGEF4, CRACR2B, TSC22D3, PHF1, SRPX2, CEP112, SERP1, DORIP1, CCND1, SDCBP2, PPT2, HAS2, KCNN4, LBP, FAM117A, MCF2L2, SCARF2, N4BP2L1, PRTN3, PLEKHH2, PRSS53, GCOM1, TTC9B, NRBF2, IL6, ERN1, STEAP3, PC, PIWIL2, RBM46, CDC42EP5, RTN2, EVA1B, NFKBIZ, SLC31A1, PURG, DNAH17, PLA1A, TVP23C-CDRT4, APOE, HSF4, ATF3, H2BC18, ABCA3, ITPKA, PCED1A, HCFC1R1, UVSSA, KCNAB1, SYNGR2, CHRM4, MXI1, HAPLN3, SPTY2D1, PPARA, TCIRG1, ALOX5, SCNN1G, SYNGAP1, MUC3A, MAF1, CACNA1I, PDE9A, TMC7, TP53TG3D, RAET1G, PTGS2, C17orf107, FOXC2, AREG, KIAA0513, CXCR4, ZNF467, SEMA3A, PIPOX, ANO8, ETV1, TESK2, SLC22A4, CALCOCO1, FCGRT, CCR1, BMF, CDON, GIPR, UBXN10, MVD, ST3GAL1, IRF1, KCNK1, PTK2B, SMPDL3A, CASKIN1, MIER2, SLC5A3, DDR1, NCKAP1L, RGL3, NR1I3, A4GALT, IL33, TMEM179B, SREBF2, OSMR, CPD, GRIA3, MYO15B, RGL2, SLC17A7, PRRT2, STN1, NDNF, PCBP3, IRAK2, TBX19, ENDOV, SLC50A1, FBXL15, ZNF417, ADAMTS1, SMIM3, FOXO4, PACSIN1, ANGEL1, SLC35E1, ITPR1, SCG2, FNDC11, XKR8, CD93, RALGDS, ASMTL, OCLN, NOXA1, ZNF761, SORBS2, N4BP3, KCNK12, TMEM178A, BHLHA15, FOXJ1, MAFA, HEYL, STEAP1B, LYPD3, NYAP1, C4B, MCTP2, LENG9, PITPNC1, DNAAF3, KDM7A, INTS6L, CLSTN2, SLC47A2, LAMA3, RHOU, SLC2A3, MMP28, BFSP1, BRSK1, MATK, TCIM, CLMP, TBX6, RASGRP3, RNF24, AZIN2, SPRY4, TBC1D17, PDE4C, ZNF416, HSD3B7, ZNF524, SERTAD1, VEGFA, IGF2, BAIAP3, VASH1, MCEE, VCAM1, LRIF1, SPX, TGFBR2, RORA, ADPRM, PHF24, KCNK6, BATF3, C11orf21, CYTH4, TGFB1, SHOX2, COL6A3, LRP4, MMP10, MOSMO, SCARF1, QPCT, ATOSB, CA12, EPB41, PECAM1, P2RX4, VAMP1, ABTB1, GPNMB, MARCHF9, TMEM74B, BMP2, MT2A, ZNF581, KCNK5, GCC2, SHC2, TLR4, CHRD, APH1B, PPL, C2CD2L, SAT1, PRKN, OPN1SW, IZUMO4, MTMR11, SEMA6A, EAF2, RIPK2, PLEKHO1, FAM229A, PRKCG, CLMN, PPP1R27, CACNG8, LGI3, TYROBP, HPN, TMC4, TTC39A, FADS2, ENPP3, TIPARP, FBXO8, ACHE, RIC3, ZNF843, PDGFB, SLC22A17, ID1, VSTM4, WNK4, GJB2, AK1, AZGP1, ARSG, CD109, MLXIPL, FAM110C, H2BC8, SOCS1, ARRB1, FZD9, CREBRF, CCDC33, SLC27A1, PCSK6, BST1, FRMD4B, INKA1, FAM114A1, PPEF1, AFMID, PCDH12, PNPLA2, IGSF10, ABCB4, TCN1, KIRREL2, KIZ, ANKRD29, CAMK2N1, CTSF, SHC4, GJA1, SLC2A13, COX6B2, PNPLA7, PLEKHA1, PAK3, TRIB2, CLDN18, ZNF701, SLC13A3, PKIB, KDELR3, SLC22A23, PFKFB4, CD44, PKD1L2, TFPI2, MOB3C, ABLIM2, NR1D1, SLC52A2, SQLE, CLVS1, CD55, FIBCD1, PLSCR4, KLF16, THBS2, SLC22A11, FOS, WFIKKN1, C17orf100, JAK3, CELF5, KLHDC1, TRIB1, RNASET2, PPM1K, CDRT4, NGEF, ZNF222, SPIRE2, POLR3D, VAMP4, CRABP2, AMPD3, FOLR1, CREB3L3, PHLDA1, CASTOR1, IL6R, AOC3, DOC2A, ASIC3, CECR2, HES7, MYZAP, SPRY2, SULF1, HIC1, INSR, IRF8, RCOR2, CDA, MT1X, MMP14, PKD1, GALK2, ISG20, CLEC2B, ZBTB25, TENT5C, VKORC1, HYAL1, ERLEC1, NDEL1, ITGAL, MMP13, TMEM63C, PLLP, GPRC5C, SMIM1, ATP1B1, COPA, MIB2, CFAP45, SCN3B, FKBP11, CRIP1, HELZ2, AGTR1, POU2AF3, CAPS, GPR132, CTRB1, PTPRH, PTHLH, EPHB3, LINC02798, KDSR, ODAD4, CA11, MUC12, EFL1, AQP1, TBC1D10C, PLAG1, TCN2, SLC6A6, FABP7, SLC25A37, PIK3CG, PRAG1, KRT32, CDCP1, AKAP9, HK2, PER2, BACH1, IRF7, RAG1, CCDC106, INSIG1, PTPN7, CCDC110, USH1C, EFHD1, KCNC3, LVRN, CHI3L2, ICAM5, FKBP14, PTGR1, ZDHHC9, DUSP4, GOLPH3L, CHRND, PTK6, DUSP6, DHRS12, ZNF547, ST3GAL5, TMEM150A, SLCO4A1, SMOX, SAMD14, RAB33A, SLC27A3, LARP6, ERCC5, H2BC12, PDK4, B3GNT9, DENND2D, FADS1, TCP11L2, PRKCB, KNDC1, LGALS9, SYNE3, NR4A3, PLD1, CX3CL1, LMF1, PCCA, OLFM2, LGALS3, OBSCN, ANTXR2, ASGR1, S100A1, ACSM3, BDKRB2, RGS10, P2RX7, TMEM187, C2CD4C, DNAJB9, LMO1, IL3RA, IGFBP5, AASS, FBLN2, CYP4F3, LOC400499, GOLGA5, SP3, TM7SF2, GLMP, FRAT2, TMEM59L, ARL1, HSD17B14, ITM2B, RPTOR, SRGAP2C, HSD11B1L, SLC25A42, TMOD1, SRCIN1, BCAR1, FAM174A, CLCN6, PARVG, RAB38, EIF4A2, METTL23, PRDM8, OAF, SBSN, DBP, KCNE2, CYP27B1, SEMA4G, DEPP1, ARMC3, REPS2, SLC15A4, CATSPERG, YIPF2, ARL4C, AK7, QPCTL, IGFBP3, EFNA4-EFNA3, ETV4, SUCNR1, H2BC4, GHDC, ZMYM6, MERTK, PROCA1, VAMP5, CAB39L, RAC2, ARHGAP4, KLHL24, SH2D3C, LY75-CD302, TNFRSF25, MYEOV, IFITM1, PAG1, ELL3, FAM8A1, EPOR, CYP2S1, NTN5, TFPI, CNFN, ZCCHC2, MST1, AQP3, LMAN1, C20orf144, ARFGEF3, H3C6, GPRIN3, ZNF836, PDLIM3, SRD5A3, FAM131C, CKB, FBXO2, TIPE3, FAM13A, CAMSAP3, SYTL5, HMGCR, HDAC5, ARSL, AZU1, PINLYP, AIF1L, PGM2L1, DSCAML1, SNTB1, DGKI, ORMDL3, ERFL, IGLON5, RET, PPP2R5B, ANKRD13D, PCSK4, SLC22A31, LAMB2, AUH, EMP1, VMAC, ERRFI1, LMBRD1, MAOA, TMEM150C, NR4A2, CNNM2, PRX, RAP1GAP, PLIN1, HERPUD1, QRFPR, TRIM52, NT5E, SRGAP3, MLC1, DUSP5, VAT1, IFT20, GPER1, ARMC12, IL21R, SLC9A7, AGAP2, NFKBIE, TRIQK, SNAI3, BEX4, MYH15, OSBPL2, ALDH2, ITGA2, PGPEP1, HLX, PGF, HYAL3, MYO1F, P3H4, AKR1B15, OSR2, FOXL1, RNASE2, NPRL2, ZNF555, TINCR, SEMA4A, MYLIP, TSPAN8, SLC2A4, DRC10, BHLHE41, ICAM1, HLA-DRB1, PLD3, KLF6, ST6GALNAC4, YPEL4, EPAS1, ALDOC, TM4SF5, PNCK, PPP2R3B, SLC25A45, PPP1R3B, SLC17A5, POU3F1, CHAC1, KDM6B, NFKBIL1, ORAI3, RABAC1, ANKRD37, EFCAB13, TNS4, ATG101, TMEM243, ERICH2, GPR155, DACT3, RND1, PTPRR, TTC3, GALNT12, RPS4Y1, WIPF1, FAM90A1, STARD4, CIMAP1C, NPC1, PDGFRL, MRC2, GFRA2, ADRA1B, PPIL6, RASGRP2, RDH10, LILRB4, PER1, RNF215, RAB3D, CCDC186, SYVN1, SPP1, OTULINL, CFD, MYADM, ZNF805, H1-10, YPEL3, RASGEF1A, CYP51A1, SPRED3, HPCAL1, TP53INP2, OASL, CLU, RCAN1, SLFN5, GOLGA8M, EOLA1, IRAK3, CFAP298-TCP10L, ZBTB21, NLRC3, NHERF2, SGSM1, ZNF382, TMEM269, WDR5B, RGCC, C14orf132, CSGALNACT1, NFIL3, COL9A2, RSAD2, MOGS, MSMO1, SLC26A4, H2BC5, H4C8, LEFTY1, EGR2, TCEA3, INHBA, ADGRE5, LGALS12, CADM1, MPC1, CFAP20DC, ZNF391, ENTREP1, KLF2, PLA2G4C, RAPGEF3, COL13A1, LTBP3, KLC4, TMEM44, IL23A, CCN3, HLA-E, SAMD8, DUSP8, SYCP2, HHLA2, SDHAF1, EML6, CRELD1, H1-2, ARHGEF10, SYTL3, SHF, WFDC3, STX1A, HHIPL2, H2AC6, KRT15, TMEM132B, BEAN1, ZNF432, TMEM91, FAM167A, TSSK6, ARG2, ACVR2B, FOSB, PTN, TMEM52, RWDD2A, DMRT3, TNFSF4, GOLT1A, TRPV2, TMEM39A, TPPP, YIF1A, TNS1, FBXO27, FRMD3, RASD1, MNMIP1, TRPM4, PPP1R15A, SNPH, MSR1, CCN4, EFEMP2, SPSB3, HLA-DRA, PLAUR, CXCL8, NEK11, POFUT4, TRIB3, CCDC184, C19orf81, IL17RE, CATSPER1, EFNA3, PARP6, ZNF526, FAM3C, BCL6, COG6, STXBP2, KCNH3, KMO, YPEL2, LRP1, MAFF, CADM4, ANGPTL4, SLC39A13, INSYN2A, TCP10L, NCOA7, TGFA, HMGA1, NATD1, HNF4A, SHB, MCF2L, PIGV, NID2, NECAB2, SLC1A1, B3GNT7, ELN, ZC3H6, PGM3, ULBP2, GLT1D1, PLAT, THBD, AGR2, KLHL31, RAB33B, PLA2G4A, CA14, ZRSR2, LEMD1, RHBDF2, PHKG1, SERPINE1, NEDD9, PTGER4, KCNK3, SLITRK6, ARMCX1, IQCN, TMED3, SERPING1, TTC17, TPRN, P4HA1, ARHGEF16, CLBA1, SH3PXD2A, RAB40C, TANC2, TMEM156, ETV6, PDZD7, EVI2A, ZFP3, TM4SF1, MINAR1, ZBTB1, BEX2, TBC1D8B, ERO1A, PLEKHG5, HPS3, ABCC6, ACVRL1, KIF17, THNSL2, C5AR1, WDR97, DZIP1, IL4I1, ZNF396, PTGES, VWA5B2, TRPM8, MAGEH1, CFB, RNF112, RAP1GAP2, OVGP1, RND3, CREB5, ETV5, ALDH6A1, ERICH3, BMPR1B, SLC26A6, ARFIP2, LAPTM5, SCD, PCMTD1, PLD4, PHLDB3, BAIAP2L2, HECA, RPS6KC1, CFAP210, PRR5-ARHGAP8, FUT3, RNASE4, C19orf38, SLC16A4, PNRC1, MXD1, DHCR7, AGT, PINK1, SYNGR3, DDIT3, CSRNP1, LRRC3, ABRAXAS1, CD72, AMHR2, TPBG, PTPN22, KCNJ2, MAST1, BTG1, CACNB1, SH2B2, ERBB3, STMN3, EFNB3, MAFK, VAMP2, PLXNB3, SLC30A4, DDIT4L, WEE1, MEF2D, APOC1, ADAMTSL4, MAPK8IP3, TOM1, TNFAIP3, PLEK, DLG4, ANXA13, CCDC71L, ANKRD24, FBN2, KLF9, TMEM59, ARHGAP22, ACSS1, HMGCS1, LDLR, SYT17, LSMEM1, CYSTM1, KCP, DNAI1, PLK3, ZNF358, FRAT1, KMT5C, SERPINI1, KRT16, SLC39A10, OPN3, NRG2, MOAP1, FCRLB

Column: mmc2.xlsx-A498_RCC4_up_3D_vs_2D-A498_3
Genes (1243): PRRT2, MAN1A1, CHRND, MSMO1, INSYN2A, CARMIL3, TREM1, RAB33B, WNT9A, DHRS9, KLF9, ADPRM, FRMD3, PLEKHA1, DENND2D, CDK20, MTSS1, SH2D3C, INSIG1, FAM47E, C4B, TNFSF4, MYO1F, SYCP2, STMN3, FBXL15, ITPR1, HYAL3, PTP4A3, CYTH4, GRIA3, ARHGAP4, LILRB4, NDRG1, TM7SF2, EPB41, ASMTL, RNF24, ZNF841, TNXB, BAIAP2L2, VKORC1, SMOX, TMEM230, ZNF843, GJA1, IGF2, ITGAL, S100A1, PITPNC1, RAET1G, CASKIN1, ZNF391, ZC3H6, EFNA3, LSMEM1, PHF24, NATD1, RNF215, BMP2, TBX6, FAM131C, TENT5A, PPP2R5B, HILPDA, ANTXR2, MAST1, PNPLA2, NT5E, LMBRD1, IL4I1, REPS2, SLC9A3, PLEKHH2, LZTFL1, YPEL3, TSPAN8, CAMLG, CCDC106, YPEL2, CCN4, SLC50A1, SRPX2, PRTN3, FKBP14, PPARA, SBK3, P2RX7, FBXO27, GPRC5C, PSD3, ADAMTSL4, STN1, TCN1, SYNE3, TMEM150C, LAIR1, PLA2G2C, ERLEC1, CD68, DTNA, PPIL6, SLC6A6, TNFRSF25, CXCL1, CDON, CALCOCO1, NFATC2, ETV1, POU2AF3, ATF3, RRAS, TCP10L, KCP, FADS2, EOLA1, RNASET2, FUT3, AGR2, MYOZ3, H1-10, VEGFA, TGDS, SLC30A4, ZNF565, MAPK8IP3, GOLGA5, ARHGAP22, ENPP3, PLEK, CD55, HDAC5, PLXNA3, ZBTB25, NDNF, PRKN, RNF112, KCNH3, TENT5C, SYVN1, DUSP8, MATK, AGAP2, SLC13A3, ACSM5, ARHGAP44, BTG1, CFAP210, FOXO4, TNS1, CYP4F3, DHRS12, RPS6KC1, CITED2, DHCR7, CADM4, PLA1A, CLCN6, DDIT4L, TMOD1, MRPS6, PIPOX, CA14, SLC2A4, RNASE2, RBM46, CREG2, SPRED3, MYO15B, GCOM1, SH2B2, PIGV, BATF3, LGALS3, JUND, C2CD4C, CCDC184, AOC3, CAMK2N1, ARMC3, CYP27B1, TSPYL2, IL23A, FAM89B, LMAN1, C17orf100, THBD, CXCR4, TGFB1, PFKFB4, TPBG, IGIP, VWDE, GOLPH3L, BDKRB1, PLD3, MOSMO, STEAP3, PPP1R27, CRABP2, IFT20, ANO8, RGL3, TMEM150A, SLC15A4, MYH15, DACT3, TMEM156, MMP10, PLXNB3, CCDC33, VAMP4, REM2, LDLR, ERICH2, CATSPERG, CCND1, SYNGR2, PTGS1, ARC, ITGA2B, CLEC2B, TSC22D1, FOXL1, ZNF440, ABTB1, ZNF836, CORO2A, ACSS1, PROCA1, ZRSR2, CFAP20DC, MNMIP1, COL9A2, PTPN7, NGEF, TP53TG3D, SYNGR3, ATP1B1, CLMN, ZNF468, MARCHF9, ERO1A, GPNMB, CCDC71L, KIF13B, HHIPL2, TLCD1, PLAG1, NPRL2, TTC17, ANKRD13D, LAMB2, AREG, CSGALNACT2, H2BC12, AZU1, ST6GALNAC4, TLE2, HLA-E, PLSCR4, KIF17, ASIC3, FRAT2, BRSK1, FRAT1, ZNF761, KLF2, KLC4, NRBF2, PCED1A, PCCA, PRKCB, DNAI1, EPAS1, OLFM2, H4C8, FBXO2, LMF1, BST1, PCMTD1, DBP, SP3, CNFN, ANK3, CACNA1I, DEPP1, RAB3B, IL6, ZNF358, CLU, P2RX4, WIPF1, SMIM1, PILRA, SRGAP2C, DUSP4, ANXA13, ZNF529, KLK7, SLC22A31, SGSM1, IFITM1, LGALS9, SULF1, CYP51A1, LYPD3, EMP1, SLCO2B1, F3, PCSK1, PKIB, PLA2G4A, STARD4, DCT, SAMD14, RGL2, GOLGA8N, ETV6, PACSIN1, TCIM, ELL3, INSR, ITGA2, RWDD2A, TBX19, CYP3A5, CECR2, HEYL, CFAP251, TMED3, GCM1, ST3GAL5, WIPI1, TFPI2, ABCC6, CAPN12, VAT1, MT2A, BHLHA15, ARSL, TCAF2, ERRFI1, LY96, KLF16, CD44, LDHD, EFL1, SYTL3, SLC2A13, NPIPA1, QPRT, MIB2, FCGRT, TPRN, MCEE, PCSK4, NEK11, SRD5A3, COG6, RDH5, ZNF526, SPRY2, SLC1A1, TMEM63C, FZD9, CREBRF, ARL4C, GPX3, CDC42EP5, CSGALNACT1, EFEMP2, RGS10, ANKRD29, IL17RE, ARFIP2, MOAP1, HMGCR, POLR3D, RAPGEF4, VAMP1, OVGP1, CDKN1C, PHLDA1, CDA, VGF, ELN, ABLIM2, LARP6, RHOU, METTL23, MCF2L2, SLC52A2, MVD, ZNF416, SPATA2L, GSDMB, MS4A6A, PDE4C, PRSS8, FOXJ1, FAM110C, PURG, PLAUR, EGR2, DUSP5, RABAC1, LYSET, ZNF805, CACNA2D2, ANKRD37, SPTBN4, ZNF524, SLCO4A1, YPEL4, B3GNT9, ETV4, UBXN10, CAPN6, STX1A, SLC17A5, BFSP1, ODAD4, RIC3, DNAJB9, ENO2, B3GNT3, NCKAP5, SCD, KDSR, GCHFR, SEMA4G, MXI1, USH1C, KCNE2, OSBPL2, PPEF1, PCSK6, NOXA1, PIERCE2, TMEM158, NEU1, TM4SF5, KIZ, PTHLH, FAM114A1, HAPLN3, ZNF417, MIER2, PPP2R3B, CACNB1, COPA, FGF5, CX3CL1, DRD4, H2BC18, HPN, RAB40A, GJB2, PAK3, WFIKKN1, AKAP9, TMC7, TMEM91, CHST7, ANGPTL4, ENDOV, JUP, VSTM4, IGFBP3, P3H4, SLC25A45, BTBD19, C14orf132, INKA1, PTN, ISG20, PBXIP1, EFNB3, GLT1D1, SOCS1, LENG9, RASD1, ANKS1B, AIF1L, HPCAL1, TGFA, HPS3, ZNF70, TM4SF1, TMC6, ALPK3, SQLE, SERP1, RALGDS, POFUT4, PTPRH, OASL, NIPSNAP3B, TTC3, NYAP1, RGCC, TMEM269, MCF2L, NR1D1, TMEM59L, DNAH7, NFKBIE, TEF, FAM90A1, PPP1R16A, ULBP2, KCNK1, KRT15, CD93, PNRC1, THNSL2, VASH1, ENTREP1, PDGFB, KMO, DSCAML1, LAMA3, ZDHHC9, USP53, RCOR2, C2CD2L, GOLT1A, CACNG8, CIDEC, AKAP12, KCNK5, VAMP2, SCN3B, IQCN, DGKI, TMEM178A, PDK4, C11orf21, CA9, FABP7, MRC2, SPIRE2, RRAD, ZNF382, FOS, PARVG, OSR2, KLHL31, TANC2, GIPR, ACVRL1, LRP4, TBC1D17, TRPV2, SLC22A17, LEFTY1, LBP, RASSF5, FAM8A1, PRX, VAMP5, FAM20C, CTXND2, LYST, ATOSB, TTC9B, APOE, PPP1R15A, SHC4, CCR1, SNPH, ARL1, KLHL28, SAXO5, CRY2, TVP23C-CDRT4, SLITRK6, MINDY2, ALDH6A1, GCC2, GFRA2, NAT16, SYTL5, RND1, MCTP2, ZBTB1, IZUMO4, EPHB3, SBSN, RDH10, CAMTA2, TPPP3, ARMCX1, MEF2D, PC, MMP13, XKR8, TRIM9, TLR4, RAB3A, PLIN2, CD109, RAPGEF3, DACT1, PER1, PMM1, PARP6, CYSTM1, CTH, ARFGEF3, OTULINL, TMEM39A, TNFRSF9, SLC25A37, CRACR2B, PADI3, POU3F1, LMO1, RHBDF2, DEGS1, AQP1, NR4A2, COX6B2, H2AC6, RTN2, INSIG2, CCDC186, PTPN22, YIPF2, CDH17, AKR1B15, DNHD1, MAN1C1, C19orf81, STC1, SORBS2, FAM43A, ITPKA, PGF, PTK2B, CDH3, RAG1, CES1, NCOA7, NPC1, CREB3L3, PYCARD, SLC16A4, RND3, GLYATL1, HSD3B7, RAB38, LGALS12, C20orf144, ERCC1, GALNT12, BACH1, LTBP3, BEX4, CSRNP1, DNAAF8, ZNF547, AGTR1, ANKRD24, MYADM, MKNK2, ADAMTS1, DNAAF3, SPAG4, BCL6, SDS, DHRS13, LRRC32, CLVS1, PPT2, IL6R, TNFRSF11B, RAP1GAP, ZNF396, ORMDL3, HBP1, ZCCHC2, GLMP, FBXL16, HSD11B1L, MST1, TCEA3, ZBTB21, KLHL24, GPR132, PRPH, TRPM4, CACNA1G, RPTOR, HMGCS1, C12orf76, NFKBIZ, IGSF10, PLK3, EVA1B, ZNF551, AUH, ZNF581, N4BP2L1, GPRIN3, FNDC11, MNDA, NID2, CRIP1, VPS37D, CBARP, CHAC1, LVRN, MAFF, ZNF555, B3GNT7, NRG3, H2BC15, SYBU, TMEM52, RGS17, HSF4, ZNF701, PCDH12, PHACTR3, P4HA3, LGI3, PTGER4, ITGA5, IGLON5, ACHE, COL4A3, SAMD8, RAB33A, PDE9A, QPCT, RAP1GAP2, SLC2A10, IRF8, HK2, KCNK12, TRIM52, MERTK, PKD1, RGL1, PLEKHO1, FAM13A, IGFBP5, IL3RA, SOD2, MLC1, CDRT4, KRT32, SPRY1, KCNK3, CIMAP1C, POFUT2, TCEAL3, ANO10, DZIP1, CA12, KLHDC1, MMP28, FAM229A, PPM1K, PPL, GOLGA8M, CAPS, PRKCG, CCDC110, HLA-DRB1, EAF2, PLLP, PNCK, QRFPR, RGS2, PCBP3, KCNN4, EIF4A2, MFSD2A, CATSPER1, SLC30A1, MYEOV, LAPTM5, KCNJ2, MTMR11, SLC1A3, USH1G, KCNC3, MAFA, PINK1, PALM2AKAP2, ICAM1, C17orf107, TMEM243, TMEM44, COL13A1, SCNN1G, ATG101, NLRC3, RBAK-RBAKDN, RASA4, RASGRP2, GPR155, CXCL2, C7orf57, TGFBR2, AQP3, TIPE3, PER2, NDEL1, IL17RC, NOG, SEMA3A, FAM3C, CHI3L2, GLRX, CYP2S1, SUCNR1, ALDH2, SHC2, HELZ2, ATP6V0D2, H2AC25, ZFYVE28, KCNK6, PGM3, AK1, FBN2, PPFIA3, CTSF, TNFAIP3, ECM1, HOXD1, ASGR1, PDLIM3, GOLGA7B, FCRLB, PTGR1, PDIA5, FAM117A, KCNAB1, KDM7A, GHDC, CLMP, VCAM1, TSC22D3, H3C6, HIC1, ACTL10, RHCE, PIGL, TTYH1, ALOX5, EML2, NFIL3, UCN2, CLBA1, ARSG, MILR1, RCAN1, SELENOS, SRCIN1, LRIF1, VMAC, PLPPR2, MTHFR, ZNF222, PINLYP, KDM4B, IL33, KLHDC2, BAIAP3, ABCA3, PKD1L2, TIMP1, DNAH17, SNTB1, CFD, MLXIPL, SDCBP2, FBXO8, ACSM3, ABRAXAS1, GALK2, H2BC5, CRELD1, GRIK4, AZIN2, SEMA6A, DMRT3, EML6, KMT5C, STEAP1B, HLA-DRA, OAF, TPPP, CLSTN2, HLX, ZFP2, NR4A3, NANOS1, WFDC3, KIFC2, APH1B, RASGRP3, SHF, PTGS2, FCHSD1, NECAB2, KDELR3, BMPR1B, HBEGF, PIWIL2, TMEM151A, BCAN, CARMIL2, ANGEL1, NR6A1, SLC31A1, CKB, HMGA1, MPC1, INHBA, SLC26A6, FICD, TMEM59, KAZALD1, KLF6, SERTAD1, CA11, SLC35E1, NOX5, RPS4Y1, AASS, TMEM187, ITM2B, DALRD3, AGXT2, VWA5B2, VSIG10L, TRPM8, ZNF432, NPC1L1, TRIB2, SCARF1, TTC39A, HAS2, ARRB1, EPOR, NTN5, ERN1, LRP1, TBC1D8B, MAOA, MT1X, SMPDL3A, S100A4, ANXA10, CREB5, PRDM8, AGT, IRF1, HAS3, BEX2, FAM167A, PAG1, AMHR2, ADRA1B, TESK2, FCGR1A, ST3GAL1, SRGAP3, ETV5, ADGRE5, TMEM179B, MINAR1, PGM2L1, RAB3D, CHRD, PLA2G4C, NCKAP1L, SLFN5, KIAA0513, DDR1, MUC3A, PLIN1, TSSK6, NR4A1, CTRB2, PTK6, RASGEF1A, PLD4, SLC22A23, CDHR4, SLC17A7, GDF15, ADAMTS14, HECA, CYP4F12, TNFRSF11A, SREBF2, PNPLA3, UVSSA, SLC26A4, MARCHF2, STXBP2, ARG2, WNK4, SYT17, TP53INP2, TRIQK, IRAK2, CP, WDR97, ZMYM6, N4BP3, APOC1, CAB39L, IRF7, TINCR, MMP14, SYNGAP1, RIN1, TRIB1, ARMC12, SSTR5, PPP1R3B, CELF5, OPN1SW, TMC4, SERPINI1, TBC1D10C, ERCC5, SPP1, SCARF2, MUC12, TCP11L2, OBSCN, DLG4, SLC25A42, AMPD3, TNS4, AZGP1, LY75-CD302, CES3, RAB40C, DNASE1L1, PHKG1, CADM1, CFAP96, ORAI3, PDZD7, SERPING1, YIF1A, INTS6L, PLAT, NEDD9, TCN2, KRT16, QPCTL, DRC10, TBC1D20, CPD, SLC22A4, TRIB3, HSD17B14, MYLIP, ST6GALNAC6, CXCL8, LEMD1, HERPUD1, ABCB4, RASA3, BEAN1, SEMA4A, TFPI, CFAP45, WEE1, PLD1, A4GALT, CEP112, FKBP11, SLC27A1, FN1, TOM1, PTPRC, SLC39A13, OLFM1, ZNF467, PECAM1, EFHD1, CNNM2, DOC2A, DDIT3, ITGAX, BMF, DLC1, FOSB, PDGFRL, PIK3CG, RARA, DVL1, METTL25B, TMCC3, KLF4, IRAK3, TMEM74B, DUSP6, C5AR1, NR1I3, EVI2A, A1CF, RSAD2, GEM, FOXC2, MXD1, CARD19, SAT1, AFMID, LIN7B, TENM1, DYRK3, PGPEP1, RET, MSR1, PRR5-ARHGAP8, CHST1, JAK3, ARHGEF16, RNASE4, PDE4DIP, KNDC1, P4HA1, MOGS, GPER1, MYZAP, HHLA2, COL6A3, SLC2A3, WDR5B, P4HA2, WHR1, TBC1D8, MAGEH1, RAC2, ACVR2B, HNF4A, ANG, PTCHD1, TCIRG1, SUCO, FOLR1, CD72, MAF1, TYROBP, OCLN, SLC5A3, SPX, FIBCD1, ARHGEF10, BHLHE41, PHF1, ERICH3, ZFP3, OCEL1, SPSB3, KDM6B, THBS2, FRMD4B, IL1B, NHERF2, ALDOC, LRRC73, SLC22A11, ERBB3, NFKBIL1, SCG2, C19orf38, PRAG1, SHISA2, MOB3C, CASTOR1, IL21R, CAMSAP3, HCFC1R1, SNAI3, CFB, OSMR, SLC39A10, PRSS53, HYAL1, CHRM4, GAL3ST1, FBLN2, ZNF83, NKAIN1, TMEM132B, ZNF324, CPAMD8, CLDN18, BDKRB2, SHB, RORA, HES7, DORIP1, SPTY2D1, SLC9A7, PNPLA7, ICAM5, BCAR1, FADS1, SDHAF1, NRG2, H1-2, OPN3, SLC27A3, PAQR5, LRRC3, IFRD1, SERPINE1, SMIM3, SLC47A2, CDCP1, AK7, RIPK2, SHOX2, MPST, SH3PXD2A, TIPARP, FAM174A, KIRREL2, CTRB1, PKN1, PLEKHG5, PTGES, PTPRR, MAFK, SPRY4, PHLDB3, EFCAB13, NKD2
